Paper: PMC10285480
Gene lists read by software from the paper's tables and supplementary files (Rummagene). Names were converted to human gene symbols, whatever the organism studied; row order is not kept.

Column: Table_2.docx-0-ID
Caption: Click here for additional data file
Genes (24): ANKRD22, ANXA3, ARG1, BMX, CA4, CD177, CLEC4D, CLEC5A, CRISP3, CYSTM1, GPR84, GYG1, HP, IL1R2, LCN2, LTF, MCEMP1, MMP8, OLAH, OLFM4, RETN, RGL4, S100A12, TDRD9

Column: Table_1.docx-0-ID
Caption: Click here for additional data file
Genes (6): CD177, CLEC5A, CYSTM1, MCEMP1, MMP8, RGL4
